Gene lists read by software from the paper's tables and supplementary files (Rummagene). Names were converted to human gene symbols, whatever the organism studied; row order is not kept.

Genes (25): TXNIP, KIF14, KIF11, BEX2, DUSP5, ANLN, HSPA6, KIFC1, DDIT4, DUSP1, SMAD3, TOP2A, HMMR, CDC42BPB, CCNA2, PPP1R15A, CDKN1A, TP53INP1, TNFAIP3, CHEK1, PLK2, KIF20A, HSP90AA1, FAS, E2F7
Column: v1.xml-Table_1-Unnamed_1

Genes (18): IL10, ALCAM, DUSP1, MAP3K8, TOP2A, IL6, CCNF, ITGA2, BAX, PARP1, PRKCA, KIF20B, GADD45A, KIF11, DUSP5, DUSP19, IRS1, HSPA5
Column: v1.xml-Table_2-Unnamed_1

Genes (19): HSPA6, DUSP1, KIF20B, KIF20A, TPM4, DUSP5, BEX4, GADD45A, CCNF, MOAP1, RAD51AP1, TOP2A, MXD1, CDKN1A, PARP1, TIMELESS, BUB1, BEX2, IL18
Column: v1.xml-Table_3-Unnamed_1

Genes (8): KIF20B, KIF2C, KIF20A, KIF11, KIF23, KIFC1, KIF4A, KIF14
Column: v1.xml-Table_4-Symbol

Paper: PMC3883957
